Paper: PMC8662819
Gene lists read by software from the paper's tables and supplementary files (Rummagene). Names were converted to human gene symbols, whatever the organism studied; row order is not kept.

Column: DataSheet_1.xlsx-Cluster0-Unnamed_0
Caption: The original contributions presented in the study are included in the article/ **Supplementary Material**  Click here for additional data file
Genes (10): SFRP4, FBLN1, DCN, MGP, COL1A1, SFRP1, COL3A1, COL1A2, LUM, PTGDS

Column: DataSheet_1.xlsx-Cluster1-Unnamed_0
Caption: The original contributions presented in the study are included in the article/ **Supplementary Material**  Click here for additional data file
Genes (10): LY6D, SFN, S100A9, KRT17, KRT5, S100A2, KRT14, NTS, S100A8, KRT6A

Column: DataSheet_1.xlsx-Cluster2-Unnamed_0
Caption: The original contributions presented in the study are included in the article/ **Supplementary Material**  Click here for additional data file
Genes (10): BICDL1, PTPRC, STAT4, GNLY, PDE3B, CDC42SE2, CCL5, ICOS, CD247, CD69

Column: DataSheet_1.xlsx-Cluster3-Unnamed_0
Caption: The original contributions presented in the study are included in the article/ **Supplementary Material**  Click here for additional data file
Genes (10): IL1B, HLA-DRA, CCL3L3, G0S2, TYROBP, SPP1, CXCL8, FCER1G, BCL2A1, SLC16A10

Column: DataSheet_1.xlsx-Cluster4-Unnamed_0
Caption: The original contributions presented in the study are included in the article/ **Supplementary Material**  Click here for additional data file
Genes (10): MYL9, TPM2, ID4, PPP1R14A, COL4A1, MT1A, CRISPLD2, RGS5, CALD1, COL4A2

Column: DataSheet_1.xlsx-Cluster5-Unnamed_0
Caption: The original contributions presented in the study are included in the article/ **Supplementary Material**  Click here for additional data file
Genes (8): MAGI1, ADAMTS9, ZNF385D, TM4SF1, MCTP1, ACKR1, RAPGEF4, SASH1

Column: DataSheet_1.xlsx-Cluster6-Unnamed_0
Caption: The original contributions presented in the study are included in the article/ **Supplementary Material**  Click here for additional data file
Genes (10): FNBP1, BANK1, EBF1, CD83, MS4A1, HLA-DQA1, PLCG2, HLA-DRA, MEF2C, CD74

Column: DataSheet_1.xlsx-Cluster8-Unnamed_0
Caption: The original contributions presented in the study are included in the article/ **Supplementary Material**  Click here for additional data file
Genes (10): CPA3, HPGDS, CTSG, HDC, KIT, MS4A2, TPSAB1, TPSB2, IL33R, LTC4S
